Paper: PMC9304651
Source: Rummagene, which extracts columns of genes from supplementary tables. Genes are given as human symbols even where the study used another organism, and not in the table's order.

Column: fchem-10-901918.nxml--Gene_name
Caption: the therapy with the drugs mentioned above. The expression values of genes listed in **Table 1**  Genes considered for determining the drug response and their rangeSERP1NPM1PIK3R1APEX1DAPP1NRASRRAGCCFLARCXCL5IL15NFKβ2COX7CRPS7RPS13UQCRH
Genes (14): DAPP1, APEX1, SERP1, NPM1, IL15, RPS13, PIK3R1, RPS7, UQCRH, CXCL5, NRAS, RRAGC, CFLAR, COX7C
